Gene lists read by software from the paper's tables and supplementary files (Rummagene). Names were converted to human gene symbols, whatever the organism studied; row order is not kept.

Genes (15): BIRC5, BRCA2, BTG2, CCNB2, CDK1, CDKN1A, CIP2A, FAS, GADD45A, HMMR, KIF14, PBK, SGO1, TOP2A, TP73
Column: main.nxml--Gene
Caption: In support of the Gene-Ontology database, our selected genes were categorized into three groups (**Table 1**)  Classification of the Candidate Genes that have changed due to 25 μg/ml IAA treatmentGADD45ABTG2CDKN1ACCNB2CDK1FASBIRC5HMMRSGOL1TOP2ABRCA2TP73KIAA1524PBKKIF14

Paper: PMC4945895
